Paper: PMC11655519
Gene lists read by software from the paper's tables and supplementary files (Rummagene). Names were converted to human gene symbols, whatever the organism studied; row order is not kept.

Column: 43856_2024_711_MOESM4_ESM.xlsx-Ark1-Supplementary_Data_1_Differentially_expressed_proteins_for_neonates_with_disseminated_disease_compared_to_controls
Genes (131): BTC, TCL1A, SNAP29, TRIAP1, UNG, RABEPK, SH2D1A, WDR46, PARP1, ANGPTL1, CD274, RNF168, TDP1, CALB1, SIT1, IFNL2, AHNAK, SLAMF6, KCTD5, KLK7, CD3E, NGRN, SEMA3F, MPHOSPH8, CD7, BHLHE40, CCL2, RBM19, RBFOX3, EFHD1, EIF5, SHISA5, CXCL11, METAP1, CCL8, DTNB, ERMAP, TRIM24, CETN2, CCL21, CHAC2, GIMAP7, CASP8, PQBP1, IKZF2, CNPY2, GNLY, DTX3, LBP, CHCHD10, TPT1, SUMF2, SKAP1, ADM, IDO1, PNMA2, ARB2A, CASP10, LAMP3, GFER, TXNDC5, ASPSCR1, BCL7B, CASP3, CD27, SETMAR, IL32, LAG3, PPP1CC, TNFSF13B, CHLSN, NPM1, HNMT, BLNK, IL6, IFIT3, NOS3, TMSB10, ARL2BP, CCL7, RNASE6, CXCL16, SSBP1, OSMR, CD2, STIP1, LTO1, NFKB2, SIGLEC1, CCDC50, CX3CL1, MAGED1, CCDC134, CXCL10, SYNGAP1, CD4, NENF, IL2, IFIT1, HLA-DRA, STK11, RWDD1, CD6, STC2, FUS, CCL19, CTSO, CCND2, BLOC1S3, NUBP1, RABGAP1L, NAAA, TNFSF10, MORF4L1, CCNE1, CD5, DGCR6, TEF, IL18BP, GZMA, CDC37, CD3G, KYNU, DGKA, CRLF1, HSPA2, SERPINA3, CES1, ZBP1, NPTX2, IFNL1

Column: 43856_2024_711_MOESM5_ESM.xlsx-Ark1-Supplementary_Data_2_Differentially_expressed_proteins_for_neonates_with_CNS_disease_compared_to_controls
Genes (27): PDXDC1, SCG3, NCAN, MAG, REG1A, PTPRN2, APLP1, PROC, NPL, HDAC9, GADD45B, CCL25, MCEE, HRG, SCGN, PLIN1, SNAPIN, F12, IL1A, CD14, LGALS9, ADAMTS15, SAT1, CTSZ, BCAN, CTSH, CAMKK1

Column: 43856_2024_711_MOESM6_ESM.xlsx-Ark1-Supplementary_Data_3_Differentially_expressed_proteins_for_neonates_with_skin-eye-mouth_disease_compared_to_controls
Genes (21): GBP1, CRH, FGL1, VWA5A, GUSB, EEF1D, IGF2R, CXCL10, COMT, IFIT1, GH1, B2M, STEAP4, IFIT3, LAG3, F2, TNFRSF10C, MRPL24, JAM2, KIR2DL3, LGALS3BP
